Paper: PMC11846356
Gene lists read by software from the paper's tables and supplementary files (Rummagene). Names were converted to human gene symbols, whatever the organism studied; row order is not kept.

Column: 12916_2025_3854_MOESM1_ESM.xlsx-Table_S10_Drugs-Associated_Gene_s
Genes (57): ACLY, ACP1, ACP3, ACP5, ACP6, ADSL, ADSS1, ADSS2, APRT, ASL, ASS1, CS, CYP51A1, DHCR24, DHCR7, EBP, FDFT1, FH, GGPS1, GLS2, GMPS, GOT2, GPT, GPT2, HSD17B4, IDI1, IDI2, IMPDH1, IMPDH2, MDH1, MDH1B, ME2, ME3, MSMO1, MTHFR, NOS1, NOS2, NOS3, NSDHL, RFK, RPE, RRM1, RRM2, RRM2B, SC5D, SLC25A12, SLC25A13, SMS, SOD2, SQLE, SRM, TALDO1, TKT, TKTL1, TKTL2, TM7SF2, XDH
